Source: Rummagene, which extracts columns of genes from supplementary tables. Genes are given as human symbols even where the study used another organism, and not in the table's order.

Genes (100): AIF1L ALDH1L2 APOC2 B3GAT2 BARD1 BCL6B C14orf39 C2 C8orf82 CACNB2 CATSPER1 CAVIN3 CCDC152 CCDC3 CD1B CD1C CD22 CD48 CD7 CES4A CHST13 CNTNAP2 CRIP1 CX3CR1 CYP4F2 DEFB1 DENND2C DNAH17 ELAPOR2 ELMO3 EMP2 FCRLB FGD1 GLDC GPR12 GRIN2C GXYLT2 H2BC21 HCST HOXA11 HPN HTR2B IFNB1 IGF1 KCP LAMA3 LILRA6 LNX1 LRRC7 LY96 MACC1 MB MED23 MMRN1 MPPED2 MT-ATP8 MT-ND3 NAALAD2 NFASC NHSL2 NKTR NOTUM NSG2 OCEL1 ONECUT3 PCDH12 PLCXD2 PLOD2 PRMT9 PRR29 RASL11A RNF39 SAMD14 SDK2 SERPIND1 SIGLEC12 SIGLEC7 SLC26A5 SMARCD3 SPMIP6 SYT17 TAF7L TBX1 TDRD10 TLDC2 TMEM132E TMEM176A TMEM176B TPD52L1 TPPP3 TRAPPC5 TSLP TTC9 UBA6 USP45 WRN YES1 ZDHHC1 ZNF212 ZNF426
Column: 41598_2020_75453_MOESM5_ESM.xlsx-NORM_EFS_groups_DEGs-Symbol
Caption: prognostic patients within each of four cytogenetic risk groups, normal cytogenetics, MLL, inv(16) and t(8;**2**)  Supplementary Table 2

Genes (256): A2M ABCB1 ADRB2 AHSP ALAS2 ALDH1A1 AMIGO2 ANGPTL4 ANLN AOC2 APBB1 AR ARHGAP21 ARHGAP6 ASF1B ATP1B2 ATP9A AURKB AXIN2 B3GAT1 BACE2 BCDIN3D BCL11B BEND4 BEX2 BEX4 BICDL1 BIRC5 C16orf95 C1QA C1QB C1QC CA1 CALB2 CAMK4 CAMSAP2 CAVIN1 CC2D2A CCDC169-SOHLH2 CCDC186 CCDC80 CCNB2 CCR7 CD2 CD247 CD320 CD3G CDC20 CDC45 CDC50B CDC6 CDCA2 CDCA3 CDCA5 CDCA8 CDKN3 CENPM CENPS CENPS-CORT CERS1 CGREF1 CIBAR1 CKAP2L CKS1B COL3A1 CREB5 CX3CR1 CXCL8 CXCL9 CXCR5 DLGAP5 DLK1 DNPH1 DUSP9 DYNC2I2 E2F1 E2F2 E2F8 EIF4EBP1 ELANE ELOVL4 EOMES EPB42 ESCO2 ETS1 EXO1 FAM241B FGFR2 FKBP10 FMN1 FOXM1 FOXRED2 GATA3 GDF1 GGH GIMAP4 GIMAP5 GIMAP7 GINS2 GOLGA8A GPR171 GPR68 GREB1 HAVCR1 HBD HBM HDC HIF3A HJURP HSPA6 HSPB6 ID4 IFI27 IFI44L IFI6 IFIT1B IFITM3 IFNLR1 IGFBP5 IL1A IL7R INAVA INHBA INPP5J IQCN ITGB8 ITK KCNA3 KIF11 KIF15 KIF18B KIF20A KIF2C KIF4A KLRK1 KRT19 LAMA4 LCK LEF1 LRFN3 LRRN1 LRRN3 LTBP1 MALT1 MCM10 MCM2 MCM4 MDK MEIOC MELK MID2 MKI67 MX1 MYBL2 NCAPG NEK2 NELL2 NEUROG3 NINL NME1 NPW NPY NRGN OBSL1 OR52N2 PAQR9 PARD3B PCLO PDIA5 PFN2 PKMYT1 PLAG1 PLCL1 PLEKHA1 PPARD PROM1 PRRT4 PRSS21 PRSS33 PRTN3 PTCH1 PTGDR PTGS2 PTPDC1 PTPRN2 PTPRO PURA RAC3 RAD51 RAD51AP1 RADX RASGRP1 RASSF8 RGMB RHAG RHD RMI2 RNF144B RNF175 RORA RRM2 RSPH4A S100A1 S100A16 SDS SELENBP1 SELENOP SHISA2 SIGLEC12 SIGMAR1 SIX3 SKA1 SKA3 SLAMF1 SLC38A5 SLC4A1 SLC6A9 SLFN5 SNX10 SOHLH2 SOX18 SPARC SPATS2L SPC25 SPTB STMN1 SYCP2 SYTL3 TCF7 TEAD4 THY1 TICRR TIGD7 TK1 TLCD4 TMPRSS4 TNFSF4 TRABD2A TRAP1 TRAT1 TROAP TTK TYMS UBE2C UBE2T UGT3A2 UMODL1 VWA5A XK ZEB1 ZNF154 ZNF205 ZNF287 ZNF365 ZNF831 ZWINT
Column: 41598_2020_75453_MOESM8_ESM.xlsx-t_8_21_EFS_groups_DEGs-Gene_ID
Caption: were compared to those with good prognosis to generate lists of DEGs (Supplementary Tables 2–**5**)  Supplementary Table 5

Genes (255): A2M ABCB1 ADRB2 AHSP ALAS2 ALDH1A1 AMIGO2 ANGPTL4 ANLN AOC2 APBB1 AR ARHGAP21 ARHGAP6 ASF1B ATP1B2 ATP9A AURKB AXIN2 B3GAT1 BACE2 BCDIN3D BCL11B BEND4 BEX2 BEX4 BICDL1 BIRC5 C16orf95 C1QA C1QB C1QC CA1 CALB2 CAMK4 CAMSAP2 CAVIN1 CC2D2A CCDC169-SOHLH2 CCDC186 CCDC80 CCNB2 CCR7 CD2 CD247 CD320 CD3G CDC20 CDC45 CDC50B CDC6 CDCA2 CDCA3 CDCA5 CDCA8 CDKN3 CENPM CENPS CENPS-CORT CGREF1 CIBAR1 CKAP2L CKS1B COL3A1 CREB5 CX3CR1 CXCL8 CXCL9 CXCR5 DLGAP5 DLK1 DNPH1 DUSP9 DYNC2I2 E2F1 E2F2 E2F8 EIF4EBP1 ELANE ELOVL4 EOMES EPB42 ESCO2 ETS1 EXO1 FAM241B FGFR2 FKBP10 FMN1 FOXM1 FOXRED2 GATA3 GDF1 GGH GIMAP4 GIMAP5 GIMAP7 GINS2 GOLGA8A GPR171 GPR68 GREB1 HAVCR1 HBD HBM HDC HIF3A HJURP HSPA6 HSPB6 ID4 IFI27 IFI44L IFI6 IFIT1B IFITM3 IFNLR1 IGFBP5 IL1A IL7R INAVA INHBA INPP5J IQCN ITGB8 ITK KCNA3 KIF11 KIF15 KIF18B KIF20A KIF2C KIF4A KLRK1 KRT19 LAMA4 LCK LEF1 LRFN3 LRRN1 LRRN3 LTBP1 MALT1 MCM10 MCM2 MCM4 MDK MEIOC MELK MID2 MKI67 MX1 MYBL2 NCAPG NEK2 NELL2 NEUROG3 NINL NME1 NPW NPY NRGN OBSL1 OR52N2 PAQR9 PARD3B PCLO PDIA5 PFN2 PKMYT1 PLAG1 PLCL1 PLEKHA1 PPARD PROM1 PRRT4 PRSS21 PRSS33 PRTN3 PTCH1 PTGDR PTGS2 PTPDC1 PTPRN2 PTPRO PURA RAC3 RAD51 RAD51AP1 RADX RASGRP1 RASSF8 RGMB RHAG RHD RMI2 RNF144B RNF175 RORA RRM2 RSPH4A S100A1 S100A16 SDS SELENBP1 SELENOP SHISA2 SIGLEC12 SIGMAR1 SIX3 SKA1 SKA3 SLAMF1 SLC38A5 SLC4A1 SLC6A9 SLFN5 SNX10 SOHLH2 SOX18 SPARC SPATS2L SPC25 SPTB STMN1 SYCP2 SYTL3 TCF7 TEAD4 THY1 TICRR TIGD7 TK1 TLCD4 TMPRSS4 TNFSF4 TRABD2A TRAP1 TRAT1 TROAP TTK TYMS UBE2C UBE2T UGT3A2 UMODL1 VWA5A XK ZEB1 ZNF154 ZNF205 ZNF287 ZNF365 ZNF831 ZWINT
Column: 41598_2020_75453_MOESM8_ESM.xlsx-t_8_21_EFS_groups_DEGs-Symbol
Caption: were compared to those with good prognosis to generate lists of DEGs (Supplementary Tables 2–**5**)  Supplementary Table 5

Genes (226): AADAT ABHD16B AGAP1 AHR ALOX15B ANGPT1 ANKUB1 ANO1 APOBEC2 ARHGAP22 ARK2C ARL8B ASB14 ATP2C2 BCAT1 BCL2L11 BCL6 BICDL2 BMERB1 BRICD5 C1QTNF4 C2CD4D C5AR1 C5orf58 CASKIN2 CCDC30 CCR10 CCR5 CD80 CDC42EP1 CDK17 CEACAM6 CEACAM8 CHI3L1 CHRND CHRNG CLEC9A COL1A1 COL3A1 CRISP3 CRY2 CSF1 CSRNP1 CXCR4 DCDC1 DEFA4 DENND2C DKKL1 DLX2 DNAH11 DNAJC28 DNAJC5B DNASE1 DOC2A DTX1 DUOX1 DUOXA1 DUSP4 DUSP5 DUSP8 DZIP1 ECRG4 ECT2L EDARADD EGR2 EPX ERG ERRFI1 FANCD2OS FCGR3B FGF2 FGF7 GAB2 GCNT7 GCSAML GDF9 GLUD2 GPR135 GPR183 GPRASP3 GRB10 GUCY1A1 GUCY1B1 GZF1 HIC1 HMGA2 HMSD HMX3 HS3ST4 IFI27 IGFBP3 IL10 IL1R1 IL34 ILDR2 IRX5 JAKMIP2 KBTBD8 KCNA6 KCNJ13 KCNK9 KIRREL3 KRABD2 KRT17 LCN6 LIF LITAF LONRF1 LOXHD1 LRRC32 LRRC8E LTF LVRN LZTS3 MAFF MCAM MDFIC MEIOC MISFA MOSMO MOV10L1 MSLN MUC20 MX1 N4BP3 NBPF3 NDN NFKBIE NID1 NLRP3 NOCT NR4A1 NUAK1 OPN1SW OSGIN2 OTOF PDE6B PER1 PGAM2 PGLYRP1 PI4K2A PKIB PLAC8L1 PLEKHH3 POLR1G POLR3H PP2D1 PPP1R16B PPP1R9A PPP3R1 PRG2 PRG3 PRODH PRR32 PTGDR2 PTGER4 PTPRJ PTX3 RAPGEF1 RARA RARG REG4 RELL1 RFPL3 RHOXF2B ROPN1L RTN1 SACK1F SATL1 SERPINB10 SERPINB2 SERTAD2 SESN1 SESN2 SIRAL1 SLC10A1 SLC25A25 SLC2A1 SLC44A2 SLC6A13 SLC6A8 SLC9A7 SMIM5 SMURF1 SNN SNX32 SOCS1 SOX13 SPDYE1 SREBF1 SSPN STX1A SYDE2 SYPL2 TCAF2 TCF4 TENT5A THAP8 TICAM1 TICAM2 TLR8 TM6SF1 TMED7-TICAM2 TMEM221 TNFRSF13C TNFSF9 TPSAB1 TRIB1 TSLP TUBB3 TUFT1 TUSC1 UCN ULBP1 ULBP3 VASH2 VSTM2L VWA1 WT1 XAGE1B XRRA1 ZC3H12C ZNF254 ZNF382 ZNF404 ZNF607
Column: 41598_2020_75453_MOESM6_ESM.xlsx-MLL_EFS_groups_DEGs-Symbol
Caption: Supplementary Table 3

Genes (39): ADD2 ADGRE3 ANK1 APOLD1 ARG1 ASTL C1QC CACNB2 CCDC170 CCL20 CCL26 CCL7 CD177 CEACAM8 CSPP1 CXCL12 DMTN ELAPOR2 FCGR3B FGD5 HBA1 HBD HBM IFIT1B KNDC1 LCN2 LFNG PPM1N RAB3IP SLC40A1 SLC44A5 SOX6 SPSB1 TACSTD2 TGM2 USP45 UTS2 VNN1 XIRP1
Column: 41598_2020_75453_MOESM7_ESM.xlsx-inv16_EFS_groups_DEGs-Gene_ID; 41598_2020_75453_MOESM7_ESM.xlsx-inv16_EFS_groups_DEGs-Symbol
Caption: Supplementary Table 4

Paper: PMC7595190
